Paper: PMC3289615
Gene lists read by software from the paper's tables and supplementary files (Rummagene). Names were converted to human gene symbols, whatever the organism studied; row order is not kept.

Column: pone.0030313.s006.xls-Sheet1-SYMBOL
Caption: correlation, Ward procedure which could distinguish tumours based on location independent of WHO grade (**Table S2**)  (XLS)  Click here for additional data file
Genes (705): ABCB9, ABI3BP, ABLIM3, ACAA1, ACADL, ACAN, ACSM2B, ACSM5, ACSS2, ACTC1, ADAMTS20, ADCY1, ADGRL2, ADGRL3, ADORA3, AEBP1, AFF4, AGPAT1, AGT, AKAP19, AKR1C2, AKR1C3, ALDH1L2, ALKBH1, AMZ1, ANGPT1, ANKRD6, ANO7, ANOS1, AOX1, APCDD1, APLF, APLNR, APOH, APOL4, AQP1, AQP4, ARFGAP3, ARFGEF2, ARHGAP29, ARHGEF10L, ARHGEF5, ARIH1, ARL4D, ARLN, ARMCX5, ARRDC4, ARSI, ARSL, ARX, ASPRV1, ASTN2, ATCAY, ATP11B, ATP4A, AVP, AZIN1, B3GALNT2, B3GALT1, B3GAT2, B3GAT3, B3GNT7, BAG2, BAG3, BBS7, BCAN, BCAR3, BCAS1, BCHE, BCL2L14, BHMT, BID, BIRC7, BRI3BP, BRINP3, BSND, BTC, C11orf86, C17orf75, C1QL1, C1QL2, C1orf198, C1orf53, C2orf72, C2orf78, C3, C5orf46, C8orf34, CA10, CA3, CA8, CACNA2D2, CACNG6, CADPS, CALCRL, CAMK1G, CANT1, CASP12, CATSPERD, CBLN3, CBS, CCDC146, CCDC8, CCDC87, CCN1, CCNA1, CCNO, CDH2, CDH20, CDH22, CEMIP, CFAP107, CFAP43, CFAP47, CFHR1, CFHR5, CHCHD7, CHD9, CHM, CHRNA3, CHRNA6, CHRNA9, CHST7, CITED2, CLCC1, CLCN1, CLDN3, CLEC2B, CLEC4M, CLIP1, CLTCL1, CMTM5, CNTN1, COL10A1, COL11A1, COL15A1, COL17A1, COL19A1, COL23A1, CPNE6, CRYBG3, CRYGD, CRYGN, CRYM, CSMD3, CTAGE1, CTNND2, CWF19L1, CXCL5, CXCL6, CYB5D1, CYP26B1, CYP4Z1, DAAM2, DAND5, DDX54, DEFB1, DEFB104A, DGKI, DLAT, DLEC1, DLX1, DLX2, DLX5, DNAI4, DNAJC16, DNAJC28, DNASE1L1, DNER, DNM1L, DOCK10, DOCK3, DOCK7, DPP6, DTX4, DYNLRB2, EDAR, EDIL3, EEF1A2, EEPD1, EFNB2, EFNB3, EGLN3, EIF4G3, ELFN2, ELL3, ELOVL2, EMC1, EMX1, EN1, EPHA3, EPHB1, ERICH5, ETV4, EXTL1, EXTL3, EYA2, EYA4, FAAH, FABP5, FADS2, FAIM, FAM133A, FAM135B, FAM162B, FAM184A, FAM209A, FAM86B1, FAM89A, FAT2, FBXO2, FBXW4, FERMT1, FGD3, FHL1, FIGN, FOXD1, FOXG1, FRAS1, FRMD7, FZD7, FZD8, GAD1, GAD2, GAL3ST1, GALNT15, GALNTL5, GATC, GBGT1, GFAP, GFM2, GFPT2, GJA1, GLIS1, GLP1R, GLUD1, GLUD2, GNAI1, GNB5, GNPDA1, GOLGA5, GOLPH3, GPER1, GPR17, GPR32, GRAMD2A, GRHL1, GRHL3, GRID2, GRIK1, GSC, GSG1, GSTM1, GSTZ1, GTF2H3, GYG2, GYPE, H1-8, HAND2, HDAC8, HECTD1, HELB, HERC5, HES4, HEY1, HGD, HGSNAT, HIPK2, HIVEP3, HNRNPUL2, HOXA2, HOXA3, HOXB2, HOXD1, HOXD10, HOXD3, HPR, HS3ST1, HTR1D, ID1, ID3, IFI44L, IFNE, IFNL1, IGFN1, IGLON5, IGSF21, IL17D, IL1A, IL33, IQGAP3, IQSEC3, IRX1, IRX2, ITFG1, ITGA8, ITM2C, KATNIP, KCNA6, KCNC3, KCND2, KCND3, KCNIP3, KCNIP4, KCNJ13, KCNK3, KCNMB1, KCTD14, KDF1, KIF19, KISS1, KLF13, KLF4, KLHL29, KLHL4, KLK8, KLRB1, KMT2E, KRT24, KRTAP4-2, KRTAP5-8, KRTAP9-9, LAMB3, LAMC2, LARP4, LCT, LGR6, LHFPL5, LHX1, LHX2, LHX6, LIMK2, LRAT, LRFN2, LRFN4, LRIG2, LRRC3, LRRC34, LRRCC1, LRRN2, LTBP1, LTBP4, LTK, LUZP2, LY6D, LYPLA1, MAG, MAGEE1, MAOB, MAPK6, MAPKAPK5, MARCHF3, MARCKS, MBP, MBTPS2, MCF2, MCOLN2, MDFI, MECOM, MED23, MEDAG, MEGF11, MGAT4C, MISO1, MMP16, MMP21, MNX1, MOG, MOXD1, MPZL2, MRAP, MRPS30, MTMR12, MTMR8, MUC3B, MUCL1, MYL11, MYL12B, MYL3, MYLK, MYO7B, MYOM1, MYRF, NAA38, NCALD, NCOA6, NDNF, NDUFS8, NEK11, NEK8, NET1, NEURL3, NFATC2, NHS, NKAIN4, NKD1, NLRC4, NLRP7, NLRP9, NPNT, NPY, NR0B1, NR1I3, NR2E1, NR3C2, NRN1, NSMF, NTRK2, NTSR2, NUFIP2, NUPR1, NXT2, NYAP1, OCEL1, OGFRL1, OLIG1, OMD, OMP, ONECUT2, OPCML, OPN4, OR51A7, OSGIN2, OSR1, OSR2, OTX1, OVOL2, PADI2, PAPLN, PAX4, PBX3, PC, PCBP3, PCDH15, PCDH7, PCP2, PCP4, PCSK5, PDE4A, PDGFD, PDLIM4, PDLIM5, PDP1, PEA15, PEG3, PENK, PFKFB2, PGR, PHACTR2, PHACTR3, PHGDH, PHTF2, PI16, PIAS2, PIGL, PIK3R1, PIPOX, PKMYT1, PKN2, PKNOX2, PKP2, PLAAT1, PLAG1, PLIN4, PLPP4, PLS3, PLSCR4, PMP2, POFUT1, PPARG, PPP1R1A, PREX2, PRH2, PRLH, PRR5L, PRRX1, PRSS1, PRSS35, PSD4, PTCH1, PTHLH, PTPN9, PTPRD, PTPRT, PURA, RAB25, RAB2B, RAB33A, RAB34, RAD9B, RADX, RALY, RAP2A, RARRES2, RASL12, RBM20, RBM46, RBPMS2, REEP1, RELN, RETREG3, RFX7, RGMA, RGS9, RIOK2, RLN2, RNF144A, RNF148, RNF182, RNF19A, RNF32, RORA, RPS6KB1, RRAD, RSBN1, RSPH1, RSPO3, RTKN, RUNX1T1, RXRG, SATB1, SATB2, SBSPON, SCGN, SCN4B, SCUBE3, SEC23A, SEMA3D, SEPTIN12, SFMBT2, SFRP2, SGCD, SH2D3C, SH3GL2, SHBG, SHISA7, SIK2, SIPA1L1, SIRT2, SLAIN2, SLC13A5, SLC16A14, SLC16A9, SLC1A6, SLC22A3, SLC25A2, SLC25A20, SLC25A21, SLC26A4, SLC32A1, SLC38A1, SLC3A1, SLC47A1, SLC47A2, SLC5A8, SLC7A5, SLC9C2, SLIT2, SLITRK3, SLITRK5, SLPI, SMAD9, SMCO4, SMG8, SMOC1, SMPDL3A, SNAI1, SNIP1, SNTB2, SNX31, SOCS2, SORCS3, SORD, SOWAHD, SOX10, SOX3, SOX6, SP140, SPDEF, SPEF2, SPINK6, SPMIP5, SPRED2, SPRY1, SPSB1, ST6GALNAC5, ST7L, STAC3, STARD4, STEEP1, STON1, STXBP3, SUB1, SULF2, SUPT7L, SUSD5, SYNDIG1, SYNPO2L, SYNPR, SYT8, SYT9, TAAR2, TAF8, TAFA5, TANC2, TAS2R50, TBK1, TBX15, TBX2, TBX21, TBX4, TCEA3, TCFL5, TDRD7, TEK, TEKT5, TENM2, TENM4, TEX14, TFAP2A, TFAP2B, TFEB, TGM5, THBS4, THRAP3, TIMM22, TIMP3, TJP2, TKTL1, TMCC3, TMED3, TMEM161B, TMEM163, TMEM255A, TMEM26, TMEM62, TMIE, TMPRSS6, TMSB4Y, TMT1B, TMX3, TP53TG3, TPCN2, TRAM1L1, TRIB1, TRIM43, TRIOBP, TSPAN11, TSPAN16, TSPAN33, TTC12, TTC19, TTL, TTLL10, TUB, TWIST1, TYSND1, UBASH3B, UBE3A, UBQLN1, UBXN10, UGT8, ULBP2, UNC13B, UNC5C, UNC5D, UPRT, USP43, USP54, UST, VAX2, VCAM1, VGLL2, VIPR2, VKORC1L1, VPS37B, VSIG10L, WDR49, WDR87, WFDC13, WNT5A, WWC1, WWTR1, XYLT1, YBX2, ZFHX3, ZFHX4, ZFPM2, ZFYVE9, ZIC1, ZIC3, ZKSCAN8, ZMYND8, ZNF311, ZNF345, ZNF354B, ZNF469, ZNF483, ZNF503, ZNF646, ZNF703, ZNF790, ZNF831, ZNF91, ZSWIM5

Column: pone.0030313.s007.xls-Sheet1-SYMBOL
Caption: 643 genes differentially expressed between these two groups (False Discovery Rate (FDR) adjusted p-value<0.01) (**Table S3**)  (XLS)  Click here for additional data file
Genes (633): ABHD10, ACTA2, ACTN1, ADAM12, ADAM23, ADAM33, ADAMTS12, ADAMTS9, ADGRA2, ADGRE1, ADGRE2, ADM, ADO, ADORA2B, AFAP1L2, AHNAK2, AHR, AK9, ALCAM, ALOX5AP, ANGPT2, ANGPTL4, ANO3, ANO6, ANTKMT, ANXA5, APCDD1L, APLN, APLNR, APOL1, APOL2, APOL4, AQP5, AQP6, AQP9, ARHGAP27, ARHGEF16, ARHGEF7, ARID5A, ARL4C, ARSJ, ASB3, ASIC1, ASPN, ATCAY, ATMIN, ATP6V0A4, ATP8A1, B3GNT7, B4GALT1, BACE2, BAG3, BCAS1, BCKDK, BCL3, BEST1, BEX1, BEX2, BGN, BHLHE40, BMI1, BNIP3, C1QTNF6, C1R, C1S, C1orf162, C3orf62, C6orf52, CA12, CABLES1, CACNB1, CADM2, CADPS, CALR, CAMK2N1, CAMKV, CAND2, CASP6, CASP7, CAVIN1, CCDC102B, CCDC107, CCDC3, CCDC78, CCDC9, CCL2, CCNE2, CD14, CD163, CD300A, CD44, CD93, CDCP1, CDKN1A, CDKN1C, CEBPB, CEBPD, CEBPE, CEP41, CFH, CFI, CFLAR, CHADL, CHD7, CHGB, CHI3L1, CHPF, CIB1, CIDEB, CILK1, CKMT1B, CLEC5A, CLIC1, CMTM5, CNN3, CNP, CNR1, CNTRL, COL12A1, COL1A2, COL3A1, COL4A1, COL4A2, COL5A1, COL5A2, COL6A2, COLEC12, COXFA4L3, CPAP, CRB1, CSNK1D, CSRNP1, CSTA, CTSA, CTSB, CTTNBP2, CXCL1, CXCL3, CXCL8, CYSTM1, CYTIP, DAB2, DAPL1, DENND3, DHRS2, DHRS9, DIO3, DKK1, DLG3, DNAJC22, DRAM1, DSCAML1, DSE, DSG2, DUSP26, DUSP3, DUSP5, DYNLT3, DYRK3, DYSF, EBF1, ECSIT, EDARADD, EDN3, EDNRA, EEF2K, EGFLAM, EHD2, ELFN2, EME1, EMID1, EMILIN1, EMP1, EMP3, ENO2, ENPP6, ERBB3, ERI2, ERO1A, ESM1, ETV6, EVC, EXOSC2, F2RL2, F3, FAAH, FAH, FAM185A, FAM20C, FAM222A, FAM43A, FAM47E, FAS, FAXC, FBLL1, FBXO21, FCGBP, FERMT1, FGF12, FGFRL1, FLRT1, FLVCR2, FNDC4, FOSL2, FPR1, FPR2, FRMD4B, FSD1, FTHL17, FUT9, GADD45A, GAL3ST1, GALNT11, GCKR, GCNT1, GDF15, GGN, GGT5, GJB1, GLCCI1, GLRX, GNA15, GPD1, GPR17, GPR84, GPRC5A, GPX8, GYS1, HAGHL, HBG2, HEBP2, HIC1, HILPDA, HK1, HK2, HK3, HLA-DRB5, HLX, HMOX1, HNRNPA1, HR, HRH1, HS3ST2, HSD3B7, HSPA6, HSPB3, IER5L, IFFO2, IFITM2, IFITM3, IGFBP3, IGFBP4, IGFBP5, IGSF11, IL18BP, IL18R1, IL1R1, IL1RN, IL4R, IL6, INAFM1, IQGAP1, ISLR, ISM1, ITGA5, ITGB3, ITGB4, ITIH1, ITPKC, ITPR1, JADE3, KANK4, KATNAL2, KCNE4, KCNF1, KCNJ8, KCNN4, KCNS3, KDM1A, KIRREL2, KIZ, KLHL32, KREMEN1, KSR2, LAMA5, LANCL1, LAPTM4A, LCMT2, LCORL, LDHA, LGALS1, LGR5, LIF, LILRA6, LIMK2, LMNA, LMTK1, LOX, LOXL2, LRRC15, LRRC25, LRRC32, LRRC69, LRRN3, LSP1, MAD2L1, MAG, MAGEF1, MAP2, MAP2K3, MAP3K6, MAP6, MAP6D1, MAPK13, MAPKAPK2, MAST1, MB21D2, MBP, MBTD1, MCCC1, MCHR1, MCM2, MCM7, MCUB, MECOM, METRNL, MEX3B, MFSD6L, MGST1, MGST2, MICALL2, MKNK1, MKRN3, MLPH, MMP1, MMP14, MMP19, MMP3, MNMIP1, MOB3B, MOBP, MOG, MPPED2, MS4A4A, MS4A6A, MSC, MSL2, MTSS1, MVP, MXRA5, MYADM, MYH9, MYLK, MYOF, MYOZ1, MYRF, NACA2, NDE1, NDRG1, NDUFB9, NEXN, NFYB, NGFR, NIN, NKAIN2, NNMT, NOD1, NOX4, NPC2, NR1D2, NRP1, NRSN1, NSD2, NSUN5, NUMB, OAF, OLFML2A, OMG, OPTN, OSMR, OXTR, P4HA2, PABPC3, PACC1, PAK5, PAPSS2, PCBP4, PCDH17, PCOLCE, PCSK1, PCSK2, PCSK6, PDGFRA, PDIK1L, PDK1, PECAM1, PFKFB4, PGAP6, PGK1, PHACTR3, PHF14, PHLDA3, PHPT1, PID1, PKM, PLA2G10, PLAAT1, PLAU, PLAUR, PLEKHF1, PLIN2, PLIN3, PLIN5, PLOD1, PLOD2, PLP2, PLXND1, POFUT4, PPARG, PPM1K, PPP1R16B, PPP1R18, PPP1R26, PPP1R3B, PPP1R9A, PRF1, PRICKLE1, PRKCB, PRKG1, PROC, PROS1, PRPH, PRR16, PRSS23, PRXL2C, PSRC1, PTGES, PTK2, PUM2, PXN, PYGL, RAB20, RAB32, RAB33A, RAB3IL1, RAB42, RAC2, RAD51AP1, RASD1, RASL10B, RB1CC1, RBMS1, RCC2, RDH10, REPIN1, REPS2, RETREG1, RFC5, RFTN1, RGL1, RGR, RHOB, RIMS2, RIN1, RLBP1, RLIM, RNASE2, RNASE4, RND3, ROR2, RPL30, RSBN1L, RSU1, RTKN2, RTTN, RUFY2, RUNDC3A, S100A10, S100A11, S100A16, S100A4, S100A8, SAXO2, SCG2, SEC24D, SEMA4D, SEMA4F, SENP5, SERPINA1, SERPINA3, SERPINA5, SERTAD1, SERTAD3, SF3B3, SGCZ, SH3BP5, SH3GL3, SHC1, SHD, SIGLEC7, SIK1, SIRT2, SLA, SLAMF8, SLC11A1, SLC16A3, SLC18A3, SLC1A1, SLC22A3, SLC25A33, SLC2A1, SLC2A3, SLC2A4RG, SLC38A1, SLC39A1, SLC39A14, SLC44A1, SLC44A3, SLC45A3, SLCO1C1, SMIM3, SMTN, SNAI1, SNAI2, SNX31, SNX33, SOCS3, SOD2, SOX10, SOX12, SOX6, SOX8, SPATA9, SPINK1, SPOP, SQLE, SRPX, SRPX2, ST14, ST18, ST6GALNAC1, ST8SIA4, STAB1, STAC2, STARD5, STAT3, STC1, STEAP1, STEAP3, STRIP2, SUSD2, SUSD6, SVIL, SYNPO, SYTL2, TACC1, TAGLN3, TARDBP, TBC1D8, TCAF2, TCF12, TEAD3, TEC, TENM4, TF, TGFB1I1, THBD, THSD7A, TIMM13, TIMP1, TLR2, TMBIM1, TMCC2, TMEM106B, TMEM108, TMEM125, TMEM151A, TMEM200A, TMEM255B, TMEM37, TMEM97, TMT1B, TNC, TNFAIP3, TNFAIP8, TNFRSF12A, TNFRSF1A, TNKS, TNS1, TOP2B, TOPBP1, TPM2, TPST1, TRIM47, TRIP10, TRMT5, TRPM4, TSEN2, TST, TTYH3, UAP1L1, UBTD1, UGCG, UGT8, UXS1, VASN, VASP, VDR, VEGFA, VENTX, VEZF1, VKORC1, VSIG4, VSTM2L, VWF, WASF1, WFIKKN1, WIPI1, ZBTB7B, ZFP37, ZFYVE28, ZNF107, ZNF117, ZNF276, ZNF395, ZNF43, ZNF488, ZNF626, ZNF639, ZNF732, ZNF85, ZNF92, ZP1

Column: pone.0030313.s005.xlsx-Feuil1-Genomic_region_spanning_chr4_from_890_272_to_959_990_bp
Caption: minimal common regions of imbalances with a frequency superior to 15% is provided in **Table S1**  (XLSX)  Click here for additional data file
Genes (117): ACR, ADM2, ANO9, ANTKMT, ARHGDIG, ARSA, AXIN1, BAHCC1, BAIAP2, CAPN15, CCDC78, CD7, CHIC2, CHKB, CHMP6, CHTF18, CIAO3, CIMAP1B, CPT1B, CRELD2, DCUN1D4, DECR2, DENND6B, DGKQ, DIP2C, ELFN1, FAM234A, FBXL16, FIP1L1, GAK, GNG13, GSX2, HAGHL, HBA1, HBA2, HBM, HBQ1, HBZ, HDAC10, HRAS, IL17REL, IRAK1, JMJD8, KDR, KIT, KLHDC7B, LMF2, LMTK1, LNX1, LRRC66, LUC7L, MAD1L1, MAFK, MAPK11, MAPK12, MAPK8IP2, MCRIP2, MECP2, METRN, METTL26, MIOX, MLC1, MOV10L1, MPG, MRPL28, MSLN, NCAPH2, NDUFAF8, NME4, OPN1LW, OPN1MW, PANX2, PDGFRA, PDIA2, PGAP6, PIGQ, PIM3, PLXNB2, POLR3K, PRR35, PSMG3, PTDSS2, RAB11FIP3, RAB40C, RASL11B, RGS11, RHBDF1, RHBDL1, RHOT2, RNH1, RPTOR, RPUSD1, SBF1, SCFD2, SCO2, SECTM1, SGCB, SHANK3, SIGIRR, SLC38A10, SNRNP25, SPATA18, STUB1, SYCE3, TEPSIN, TEX28, TMEM175, TMEM184A, TRABD, TTLL8, TUBGCP6, TYMP, USP46, WDR24, WDR90, WFIKKN1, ZMYND11
